Paper: PMC7779657
Gene lists read by software from the paper's tables and supplementary files (Rummagene). Names were converted to human gene symbols, whatever the organism studied; row order is not kept.

Column: v1.xml-Table_2-Variant_allele_freq
Genes (5): MGA, PIK3R1, SF3B1, TP53, SPOP
